Gene lists read by software from the paper's tables and supplementary files (Rummagene). Names were converted to human gene symbols, whatever the organism studied; row order is not kept.

Genes (5): MMP9 ACTB KDM1A IL6 MMP2
Column: 12035_2023_3214_MOESM1_ESM.docx-0-Genes
Caption: Methods and primers used for the genes of interest are listed in Supplementary Table **S1**  Supplementary file1 (DOCX 1.97 MB)

Genes (10): CPT1A GUK1 RHEB ARPC4-TTLL3 OSBP2 TRIQK MORF4L1 LRIF1 CALD1 ZNF185
Column: 12035_2023_3214_MOESM1_ESM.docx-3-mRNA
Caption: Methods and primers used for the genes of interest are listed in Supplementary Table **S1**  Supplementary file1 (DOCX 1.97 MB)

Paper: PMC10039837
